Source: Rummagene, which extracts columns of genes from supplementary tables. Genes are given as human symbols even where the study used another organism, and not in the table's order.

Genes (42): NRP1, PTGS2, CD68, CD2, HAVCR2, IL21, GZMB, HLA-DPA1, TNF, STIM1, IL17A, STAT5A, ITGAM, HLA-DQB1, CCR8, IRF5, KIR2DL4, CD8B, IL10, KIR3DL1, KIR2DS4, CD1C, TGFB1, ITGAX, IFNG, KIR3DL2, CCR7, CD79A, VSIG4, STAT5B, KIR3DL3, IL13, STAT6, CD3E, LAG3, STAT4, CTLA4, CSF1R, HLA-DRA, KIR2DL3, STAT1, MS4A4A
Column: BMRI2022-8577821.nxml--Description
Caption: its role in TME, we performed immune checkpoint correlation analysis on FMNL family members (**Table 5**)  The correlation between FMNL and immune checkpointsCorrelationVTCN1CD274PDCD1CTLA4HAVCR2TIGITIDO1CD80CD86LAIR1PVRCD200R1CD200LGALS3CEACAM1BTLAADORA2AKIR3DL1KLRC1CD276CD47KLRD1LAG3

Genes (23): CD86, KLRC1, CD274, VTCN1, LAG3, CTLA4, PVR, CD200, CD276, HAVCR2, CD80, KIR3DL1, LAIR1, KLRD1, CD47, CEACAM1, IDO1, TIGIT, LGALS3, ADORA2A, BTLA, CD200R1, PDCD1
Column: BMRI2022-8577821.nxml--Immune_checkpoint

Paper: PMC9482526
